Gene lists read by software from the paper's tables and supplementary files (Rummagene). Names were converted to human gene symbols, whatever the organism studied; row order is not kept.

Genes (6): KRAS BRAF RAF1 PPP1CB SHOC2 PTPN11
Column: nihms-2072632.nxml-TABLE_1-Gene

Genes (7): SHOC2 BRAF PPP1CB RAF1 HRAS KRAS PTPN11
Column: nihms-2072632.nxml-TABLE_2-Gene

Paper: PMC12176034
